Paper: PMC3365884
Source: Rummagene, which extracts columns of genes from supplementary tables. Genes are given as human symbols even where the study used another organism, and not in the table's order.

Column: pone.0038158.s004.xls-Table_S1-Gene_name
Caption: perform a mutational screening of the exonic and regulatory regions of 301 selected genes (**Table S1**)  List of sequenced genes. 301 genes, belonging to the BCR, NFkB and JAK/STAT signaling pathways, were selected for sequencing.(XLS)  Click here for additional data file
Genes (298): ACKR3, AHR, AKT1, AKT2, AKT3, BAG4, BANK1, BATF, BCL10, BCL2, BCL2A1, BCL2L1, BCL3, BIRC2, BIRC3, BIRC5, BIRC6, BIRC7, BLK, BLNK, BTK, CARD11, CCL2, CCL22, CCL3, CCL4, CCR4, CCR7, CD19, CD22, CD27, CD36, CD40, CD40LG, CD44, CD70, CD79A, CD79B, CD81, CD82, CD83, CFLAR, CHUK, CNTRL, CR2, CRADD, CX3CL1, CXCL1, CXCL10, CXCL13, CXCL2, CXCL8, CXCL9, CXCR4, CYLD, ELP1, FADD, FAS, FYN, GADD45B, GSK3B, ICAM1, ID2, IFNL1, IFNL2, IFNL3, IFNLR1, IGF1, IKBKB, IKBKE, IKBKG, IL10, IL10RA, IL10RB, IL11, IL11RA, IL12A, IL12B, IL12RB1, IL12RB2, IL13, IL13RA1, IL13RA2, IL15, IL15RA, IL17D, IL19, IL1A, IL1B, IL1R1, IL1RAP, IL2, IL20, IL20RA, IL21, IL21R, IL22, IL22RA1, IL22RA2, IL23R, IL26, IL27RA, IL2RA, IL2RB, IL2RG, IL3, IL32, IL3RA, IL4, IL4R, IL5, IL5RA, IL6, IL6R, IL6ST, IL7, IL7R, IL9, IL9R, INPP5D, IRAK1, IRF1, IRF3, IRF4, IRF9, ITGAL, ITGAM, JAK1, JAK2, JAK3, JUN, JUNB, KLF10, KRAS, LIF, LIFR, LITAF, LSP1, LTA, LTB, LTBR, LYN, MALT1, MAP2K3, MAP3K1, MAP3K13, MAP3K14, MAP3K4, MAP3K5, MAP3K7, MAP3K8, MAPK11, MAPK12, MAPK13, MAPK14, MAPK8, MPL, MYB, MYC, NAMPT, NFAT5, NFATC1, NFATC2, NFATC3, NFATC4, NFKB1, NFKB2, NFKBIA, NFKBIB, NFKBIE, NFKBIL1, NFKBIZ, NGFR, NRAS, PAG1, PASK, PECAM1, PELI1, PIAS1, PIAS2, PIAS3, PIAS4, PIK3C2B, PIK3C3, PIK3CA, PIK3CB, PIK3CD, PIK3CG, PIK3R1, PIK3R2, PIK3R3, PIK3R5, PIM1, PIM2, PIM3, PLCG2, PLEK, PRDM1, PRKCA, PRKCB, PRKCD, PRKCH, PRKCI, PRKCZ, PRKD3, PTPN1, PTPN3, PTPN6, PTPRC, REL, RELA, RELB, RELT, RET, RGS1, RIPK1, RIPK2, RIPK3, RRAS2, SDC4, SELL, SMAD7, SMARCA2, SOCS1, SOCS2, SOCS3, SOCS4, SOCS5, SOCS6, SOD2, SPI1, SPIB, STAM, STAM2, STAT1, STAT2, STAT3, STAT4, STAT5A, STAT5B, STAT6, STK40, SYK, TAB1, TAB2, TAB3, TDP2, TLR2, TLR4, TNF, TNFAIP1, TNFAIP2, TNFAIP3, TNFAIP6, TNFRSF10A, TNFRSF10B, TNFRSF11A, TNFRSF11B, TNFRSF12A, TNFRSF13B, TNFRSF13C, TNFRSF14, TNFRSF17, TNFRSF18, TNFRSF19, TNFRSF1A, TNFRSF1B, TNFRSF21, TNFRSF25, TNFRSF4, TNFRSF6B, TNFRSF8, TNFRSF9, TNFSF10, TNFSF11, TNFSF12, TNFSF13, TNFSF13B, TNFSF14, TNFSF15, TNFSF18, TNFSF4, TNFSF8, TNFSF9, TONSL, TRADD, TRAF1, TRAF2, TRAF3, TRAF4, TRAF5, TRAF6, TSLP, TYK2, VAV1, VAV2, VAV3, XIAP

Column: pone.0038158.s004.xls-Table_S1-Ensembl_gene_ID
Genes (261): ACKR3, ACSL3, ADGRB2, AGFG1, AHR, AKT1, AKT2, AKT3, APLP2, APOA4, B4GALT7, BACE1, BANK1, BATF, BCL10, BCL2, BCL2A1, BIRC2, BIRC3, BIRC5, BIRC6, BIRC7, BLK, BLNK, BTK, CARD11, CCL2, CCL22, CCR4, CCR7, CD27, CD40, CD40LG, CD44, CD70, CD79A, CD79B, CD81, CD82, CD83, CHMP1A, CHP1, CNTRL, CR2, CRADD, CX3CL1, CXCL10, CXCL13, CXCL9, CXCR4, CYLD, DLX6, ELP1, FABP2, FABP7, FADD, FADS1, FADS2, FAF1, FANCE, FAS, FAU, FBLN1, FYN, GADD45B, GNAT3, GRPR, GSK3B, H6PD, HGF, HTR2A, IBSP, ICAM1, ID2, IFNL1, IFNL2, IFNL3, IFNLR1, IGF1, IKBKB, IL10RA, IL11, IL11RA, IL12A, IL12B, IL12RB1, IL12RB2, IL13, IL13RA2, IL17D, IL19, IL1A, IL1B, IL2, IL20, IL20RA, IL21R, IL22, IL22RA1, IL22RA2, IL23R, IL26, IL27RA, IL2RA, IL2RB, IL2RG, IL32, IL3RA, IL4, IL4R, IL5, IL5RA, IL6ST, IL7, IL9R, IRAK1, IRF3, IRF4, IRF9, ITGAL, ITGAM, JAK2, JAK3, JUN, JUNB, KLF10, KLF8, KRAS, LIF, LIFR, LITAF, LSP1, MAP2K3, MAP3K1, MAP3K4, MAPK11, MAPK12, MAPK13, MAPK14, MAPK8, MLH3, MPL, MYB, NAMPT, NFAT5, NFATC1, NFATC3, NFATC4, NFKB1, NFKB2, NFKBIA, NFKBIB, NFKBIZ, NGFR, PAG1, PANX2, PCSK2, PDE5A, PELI1, PIAS1, PIAS2, PIAS4, PIK3C2B, PIK3C3, PIK3CA, PIK3CB, PIK3CG, PIK3R1, PIK3R2, PIK3R3, PIK3R5, PIM1, PIM2, PIM3, PIP5K1B, PKLR, PLCG2, POLD1, PPP2R2C, PRDM1, PRKCA, PRKCB, PRKCD, PRKCH, PRKCI, PRKCZ, PRKD3, PSMA1, PTPN1, PTPN3, PTPN6, PTPRC, REL, RELA, RELB, RELT, REST, RET, RGS1, RIPK2, SDC4, SELL, SIX6, SLC4A9, SMAD7, SMARCA2, SOCS1, SOCS2, SOCS3, SOCS4, SOCS5, SPI1, STAM, STAM2, STAT1, STAT3, STAT4, STAT5A, STAT5B, STAT6, STK40, SYK, TAB1, TDP2, TLR2, TLR4, TNFAIP1, TNFAIP2, TNFAIP6, TNFRSF10A, TNFRSF10B, TNFRSF11A, TNFRSF11B, TNFRSF12A, TNFRSF13C, TNFRSF14, TNFRSF17, TNFRSF19, TNFRSF1A, TNFRSF1B, TNFRSF21, TNFRSF25, TNFRSF4, TNFRSF8, TNFSF10, TNFSF13, TNFSF13B, TNFSF4, TONSL, TRAF1, TRAF2, TRAF3, TRAF4, TRAF5, TRAF6, TSLP, TYK2, VAV1, VAV2, VAV3, XIAP
